Gene lists read by software from the paper's tables and supplementary files (Rummagene). Names were converted to human gene symbols, whatever the organism studied; row order is not kept.

Genes (436): ABCA1, ABCB5, ABCC4, ABCG1, ABHD17B, ABHD18, ABR, ABT1, ACACB, ACLY, ACOXL, ADAMTS12, ADAMTS16, ADGRD1, AFAP1L1, AFP, AGBL1, AGPAT3, AHCTF1, AK8, ALDH1L1, ALG1L2, ALK, AMFR, ANAPC1, ANGPT1, ANKLE2, ANKS1B, ANO2, ANO3, ANO4, ANP32A, AOX1, APBB2, ARHGAP11A, ARHGAP23, ARHGEF10, ASB13, ASB15, ASTN1, ASTN2, ATF7, ATP9B, AXIN1, B3GALT5, BAIAP2, BBS2, BMAL1, BMP5, BNC2, BOC, BRINP2, BTBD9, BTN1A1, BTN2A1, BTN3A1, C20orf96, C9orf85, CACNB2, CACNG3, CACNG6, CACNG8, CADM1, CADM2, CALM1, CAPN10, CASP2, CASQ2, CASZ1, CATSPERT, CAVIN1, CCDC141, CCDC183, CCDC88C, CCSER1, CDC14B, CDH10, CDH23, CEACAM16, CECR2, CEP83, CFAP126, CFAP74, CFAP91, CHIA, CHST11, CIB1, CIMIP5, CLC, CLEC4C, CLMP, CNNM1, CNP, CNTN4, CNTN5, CNTN6, CNTNAP5, COL21A1, COL23A1, COL5A1, CRACDL, CRHR2, CSMD1, CSMD2, CTNNA2, CTNNA3, CTRB1, CYP7A1, DAB1, DACH1, DCC, DDAH1, DEAF1, DENND5A, DIP2C, DIPK1A, DIPK2A, DLG2, DNHD1, DOCK1, DOP1B, DPH1, DPP6, DPY19L2, DRAM1, DSCAM, DSCAML1, DYM, ECE1, EDARADD, EIF3K, EIF4A3, EIF4E3, ELF3, ELMO2, ENPP2, EPB41L4B, EPG5, ERC2, ESR2, ESRRG, ETFBKMT, ETHE1, ETV6, EVI5, EXO1, EXT1, EYS, FAM135B, FAM20C, FAM81B, FBLIM1, FBLN5, FBXW8, FCHSD2, FCRLB, FGD5, FGF14, FGF2, FGF6, FHIT, FKBP10, FLT1, FLT4, FLVCR2, FMNL1, FOXN3, GABRA2, GALNT17, GALNTL6, GATAD1, GC, GKN1, GLIS3, GLT8D2, GNAO1, GPC5, GRAP2, GREP1, GRIK2, GRIN2A, GRM8, GUCY1A2, H1-2, HABP4, HBZ, HDAC4, HECW2, HMGN4, HNF1B, HS3ST2, HSP90B1, IGSF23, IL17RD, IL17REL, INO80C, INPP4B, INSR, INTS6, IQCE, IQGAP2, ITGAE, KATNIP, KAZN, KCNH7, KCNQ1, KCNQ2, KCNQ3, KHDRBS2, KHNYN, KIAA2012, KLHL10, KLHL11, KLRG2, KRT40, LARP1B, LHFPL3, LIMCH1, LLPH, LMO1, LMO7, LMOD2, LRCH1, LRP1B, LTBP1, LUC7L, LUZP1, LUZP2, MAD1L1, MAN1A2, MAP2, MAP3K14, MBP, MDGA2, MECOM, MET, MFSD8, MGAM, MGST1, MICAL2, MIMS2, MLPH, MMAA, MMP16, MOB3B, MRAP2, MRGPRX4, MRPL23, MRPS35, MYBBP1A, MYO15B, MYO18B, MYO1E, MYO3A, MYO5B, MYOM1, NALCN, NCAPG2, NEDD4L, NEDD9, NEK10, NEU2, NPAS3, NR1I2, NRP2, NT5C3B, NTNG1, NUBPL, NUDT21, NXN, NYAP2, ODAD2, ODAD4, OGFOD1, OLFM2, OPCML, OSBP2, OSCAR, OTUD7A, OVCH2, PAX5, PBRM1, PCDH9, PCSK2, PDE1C, PDE4D, PEX14, PF4V1, PFKP, PHACTR3, PHLDA3, PIK3AP1, PIK3C2B, PIP, PIP5K1B, PLA2G4C, PLCB1, PNPLA8, POLR3K, PPARGC1B, PRKAG2, PRKCH, PRKN, PRLH, PRND, PSIP1, PTPN4, PTPRD, PTPRF, PTPRG, PTPRN2, PTPRS, RAB11B, RAI14, RAP1GAP2, RAPGEF5, RASA3, RBAK-RBAKDN, RBFOX1, RBM47, RBMS1, RC3H2, RDH13, RELN, RHOH, RNPEP, RORA, RPRD1B, RRM1, RUNX1, RXRG, SALL2, SAMD13, SARDH, SATB2, SCTR, SDHC, SDK1, SEMA3E, SEMA5B, SERPINE3, SGTB, SH3BGR, SH3RF3, SHROOM3, SIGLEC5, SIRPB2, SIRPD, SLC24A3, SLC25A21, SLC27A2, SLC29A3, SLC37A1, SLC38A8, SLC39A11, SLC44A5, SLC66A3, SLC6A12, SLC6A2, SLC6A4, SLC9A9, SLIT3, SMARCB1, SMYD1, SNAPC3, SNRNP27, SNX29, SORCS2, SORL1, SOX6, SPATA31D1, SPATA31D3, SPMIP3, SPNS2, SPOCK1, SRRM4, SSH2, ST3GAL1, STAB2, STIM1, STON2, SUMF1, SYNPO2, SYT1, SZT2, TAFA2, TARM1, TBCD, TDG, TEAD1, TENM3, TENM4, TENT4B, TET2, TFRC, TIAM2, TMEM117, TMEM132C, TMEM141, TMEM178B, TMEM237, TMEM41B, TNFRSF11B, TNFRSF8, TNS3, TOX2, TPST2, TRAPPC13, TRAPPC9, TRARG1, TRIM9, TRPM8, TTC27, TWIST2, UBASH3B, UNC13C, UNC80, VAMP1, VIPR2, VPS8, WAC, WDR18, WDR64, WIPF3, XKR4, XPC, XXYLT1, ZNF322, ZNF367, ZNF385B, ZNF492, ZNF74, ZNF766, ZNF804A, ZPLD1, ZSCAN12
Column: 41598_2019_55109_MOESM2_ESM.xlsx-Plink_1_9_family_tests-SYMBOL
Caption: Plink and Merlin. The lists of identified top SNVs are available in Supplementary Datasheet **S1**  Supplementary datasheet 1

Genes (15): ADARB2, AHCTF1, DEAF1, DSCAM, EPB41L4B, KCNU1, MTG2, MUC5B, PKNOX1, PXDNL, RGS6, SCNN1B, SLC38A12, STEAP3, VIPR2
Column: 41598_2019_55109_MOESM2_ESM.xlsx-MLR_inheritance_model-SYMBOL
Caption: Plink and Merlin. The lists of identified top SNVs are available in Supplementary Datasheet **S1**  Supplementary datasheet 1

Genes (42): ARHGAP44, ASIC2, BARX2, CACNB4, CCDC33, CCDC85C, DEAF1, DIMT1, DSCAM, ENTREP2, EPHB2, GAS7, GNA12, GNAL, GPR156, GRIN2A, HS3ST4, IKZF2, KDM2B, KIAA0753, KIAA1217, KIF2A, LMO7, MED31, MUC5B, NALF1, NBAS, NPHS1, NR3C2, OGFR, OSBPL11, PLA2G2D, PLXDC2, SLC35F1, SLC38A12, SNX4, SSR2, SUMF1, SYN3, SYT1, UBR1, VCAN
Column: 41598_2019_55109_MOESM2_ESM.xlsx-Plink_regression_children-SYMBOL
Caption: Plink and Merlin. The lists of identified top SNVs are available in Supplementary Datasheet **S1**  Supplementary datasheet 1

Genes (58): AGBL1, AXIN1, B3GALT5, CACNG8, CATSPERT, CCDC88C, CCNF, CD80, CDH23, CEP120, CHD9, CLDN11, CLNK, CSNK1G3, CSRNP3, DCC, DIP2C, DIPK1A, DYM, EVI5, GLT8D2, IFI27L1, IL32, KATNIP, KCNQ1, KHDRBS2, KIRREL1, LIMCH1, LUC7L, LUZP1, NPAS3, NRXN3, ODAD2, PDLIM3, PIK3AP1, PIK3C2B, PLA2G4C, PSG9, PTPRO, RASGRP3, RHOH, RPAP2, RRM1, RUNX1, SEC24D, SEMA5B, SH3RF3, SLC39A11, SLC52A3, SLC8A1, SPNS2, TAF6L, TEAD1, TMEM237, TRPV3, UBASH3B, UST, VPS8
Column: 41598_2019_55109_MOESM2_ESM.xlsx-Plink_regression_parents-SYMBOL
Caption: Plink and Merlin. The lists of identified top SNVs are available in Supplementary Datasheet **S1**  Supplementary datasheet 1

Genes (493): ABCC9, ABHD17B, ABHD18, ABR, ACOT7, ACSL3, ACTR3C, ADAMTS16, ADGRB3, ADGRD1, ADPRH, ADRA1B, AFAP1L1, AGBL1, AGPAT3, AHCTF1, AK8, AKR1C1, AKR1C3, ALDH1L1, ALPK2, AMFR, AMN1, ANGPT1, ANKS1B, ANO2, ANO4, APBB2, ARHGEF26, ARL15, ART1, ASB18, ASPH, ATF7, ATP10A, ATP13A5, AXIN1, B3GALT5, BAIAP2, BANP, BARD1, BCKDHA, BLNK, BMAL1, BMP5, BNC2, BRINP2, BRSK2, C10orf120, C1D, C1orf146, C20orf96, C9orf85, CA8, CACNA2D3, CACNG5, CACNG8, CADM1, CADM2, CADPS2, CAMKMT, CAND1, CASQ2, CASZ1, CATSPERD, CATSPERT, CAVIN1, CCAR1, CCDC197, CCDC30, CCDC68, CCDC88C, CCL24, CCNF, CD69, CD80, CDC14B, CDH13, CDH23, CDH4, CDIN1, CDK14, CEACAM16, CECR2, CEP104, CEP120, CFAP126, CFAP74, CFAP90, CIMIP5, CLC, CLEC12A, CLEC4C, CLMP, CLVS2, CMAS, CMIP, CNNM1, CNTN3, CNTN4, CNTN5, CNTN6, CNTNAP5, COL25A1, COL4A2, COL5A1, COLGALT2, CPXM1, CRADD, CSGALNACT1, CSMD1, CSMD3, CSNK1G3, CSRNP3, CTNNA3, CTRB1, CUBN, CUL2, CYP2A7, CYP4F8, CYP4V2, CYS1, DAP, DCAF5, DEAF1, DFFB, DGKB, DIP2C, DIPK1A, DIPK2A, DLG2, DLGAP2, DMBT1, DNHD1, DNTT, DOCK1, DPH1, DPP6, DRAM1, DRICH1, DSCAM, DSG3, DSTN, DUSP10, DYM, DYNC1I1, ECE1, EDARADD, EFCAB6, EIF4E3, ELAPOR2, ELMO2, ENTPD6, EPB41L4B, EPG5, EPHA4, EPHX4, EPS8L2, ERC2, ERG, ESR2, ESRRG, ESYT2, ETV6, EVC, EVI5, EXT1, F13A1, FAM184B, FAM222A, FAM81B, FARS2, FBLN1, FBN3, FGD5, FGF6, FHIT, FLVCR2, FOXP2, FRK, FYCO1, GABRG3, GALNT17, GALNT18, GALNT9, GARNL3, GFI1, GLCCI1, GLIS3, GLMN, GLT8D2, GMNC, GNAO1, GPATCH2L, GRAMD1A, GRAP2, GREB1, GRIK2, GRIN2A, GRM8, GRPEL2, GUCA1A, HABP4, HBB, HBZ, HCFC2, HECA, HIVEP3, HLA-DRB5, HNF4A, HPSE2, HSP90B1, IFI27L1, IFITM3, IFNAR1, IL10RB, IL17RD, IL17REL, INTU, IQGAP2, IQSEC3, IRX5, ITGA2, ITGAD, ITPR3, KCNQ1, KCNQ3, KHDRBS2, KHNYN, KIAA0753, KIAA1217, KIF1A, KIF26B, KIRREL1, KIT, KLF11, KLRB1, KMT2C, KRT40, KSR2, LAMA3, LAP3, LARGE1, LARP1B, LEKR1, LGALS14, LHFPL3, LHX8, LIG4, LIMCH1, LINGO2, LMO1, LMO7, LONP1, LPP, LRIT3, LTBP1, LTBP4, LTK, LUC7L, LUZP1, LYPD6, MAGI1, MAN1A2, MAN2B2, MAP2, MAP3K14, MAPK10, MAT1A, MATN2, MBP, MCEE, MCHR1, MDGA2, MED31, MFSD8, MGMT, MICOS13, MICU3, MIMS2, MLPH, MRAP2, MRGPRX4, MRPL23, MRPS35, MTAP, MUC17, MYO15B, MYO18B, MYO3A, MYO5B, NAV2, NCAN, NCAPG2, NCK2, NCKAP5, NEDD9, NEMF, NETO1, NFIA, NKAIN1, NLGN1, NPAS3, NR1I2, NR5A2, NRXN3, NSG1, NTNG1, NUDCD1, NYAP2, ODAD2, OPN3, OR6K3, OSCAR, PALM2AKAP2, PARD3B, PATJ, PAX3, PBLD, PCDH9, PCSK2, PCSK5, PDE1C, PDE4D, PDGFRA, PDZD2, PFKFB3, PFKL, PGBD5, PGCKA1, PHACTR1, PHACTR3, PHLDA3, PIK3AP1, PIP5K1B, PITPNC1, PKHD1, PLA2G4C, PLAA, PLEKHA7, PLG, POLDIP3, POLRMT, POM121C, PPARGC1B, PPFIA2, PPP2R2A, PRICKLE2, PRKAG2, PRKAR1B, PRKCH, PRKG1, PRKN, PRLH, PRMT2IP, PRND, PRPF31, PRUNE2, PSG6, PSME4, PTPN4, PTPRD, PTPRG, PTPRM, PTPRS, PYROXD1, RAB11B, RAB17, RAPGEF5, RARB, RASA3, RASGRF2, RBFOX1, RBM20, RBM23, RBM47, RBMS3, RCVRN, RELN, RHOH, RHPN2, RIMBP2, RIMS3, RIN3, RIPK4, RIPOR2, RIPOR3, RNF11, RNF157, ROBO2, RP1L1, RPAP2, RPH3A, RPRD1B, RRM1, RUNX1, RYR3, SAFB2, SAMD11, SCIN, SCTR, SDHC, SEMA5A, SEMA5B, SH2D4B, SH3BGR, SH3RF3, SHC3, SHISA2, SIGLEC15, SIRPA, SIRPB2, SLC27A2, SLC29A3, SLC35D2, SLC35F3, SLC37A1, SLC38A8, SLC39A11, SLC44A5, SLC4A11, SLC66A3, SLC6A12, SLC7A2, SLC9A9, SNAP25, SNRNP27, SNX8, SORCS2, SORL1, SPAST, SPATA13, SPATA31D1, SPNS2, SPNS3, SPOCK1, SSBP3, ST6GALNAC3, STIM1, STON2, SUMF1, SUPT3H, SYT1, TAFA5, TANC2, TARBP1, TCF3, TCL1B, TDG, TEAD1, TEK, TENM3, TENT4B, TFAP2C, THBS2, TIAM2, TIMM10B, TLL2, TMEM117, TMEM132C, TMEM132E, TMEM161A, TMEM178B, TMEM237, TMPRSS15, TMPRSS2, TNFRSF8, TNNT3, TNS3, TRAPPC9, TRARG1, TRPM8, TSNARE1, TSPAN18, TTC39C, TWIST2, TXNRD1, UBASH3B, UNC13C, UNC5C, UNC80, UST, VAV1, VIPR2, VPS35L, VPS8, WDR18, WIPF3, WSCD2, ZNF317, ZNF423, ZNF805, ZPLD1
Column: 41598_2019_55109_MOESM2_ESM.xlsx-Merlin_1_1_2_family_tests-SYMBOL
Caption: Plink and Merlin. The lists of identified top SNVs are available in Supplementary Datasheet **S1**  Supplementary datasheet 1

Paper: PMC6904582
